Paper: PMC11492361
Source: Rummagene, which extracts columns of genes from supplementary tables. Genes are given as human symbols even where the study used another organism, and not in the table's order.

Column: CAC2-44-992.nxml-TABLE_5-Unnamed_0
Genes (8): MET, ALK, BRAF, EGFR, ROS1, RET, KRAS, ERBB2
